Source: Rummagene, which extracts columns of genes from supplementary tables. Genes are given as human symbols even where the study used another organism, and not in the table's order.

Genes (16): CYP24A1 FIP1L1 GKAP1 GLS KANK2 LIG3 MAPT RBCK1 RNF2 SNCA TICAM1 TMED7 TRIP6 TXNDC9 WDR41 ZNF512
Column: mmc3.xlsx-Gene_Overlap_Across_Studies-Unnamed_164

Genes (18): ADSS2 ATP5F1D FAIM HYCC1 ILF3 INO80 KIF1C LCT LDAH MAP1LC3B2 MITD1 NAB2 PKN1 PLEKHG4 PSAT1 QRSL1 RPS23 SRP68
Column: mmc3.xlsx-Gene_Overlap_Across_Studies-Unnamed_165

Genes (17): BAD BRD1 CARS2 CHMP6 EIF3G ESYT2 LRFN1 MAPKAPK2 MOSPD2 MYO5A NUP93 OLA1 PANK2 RASSF8 RIOX2 SDHAF4 ZNF616
Column: mmc3.xlsx-Gene_Overlap_Across_Studies-Unnamed_166

Genes (18): ADD3 BICD2 EXOC7 FRMD8 FZD1 GBA1 GIGYF2 GSPT2 MAP3K21 MTHFS PDIA5 POGLUT2 RIPOR1 SNU13 TBCK TTF2 TTN XYLB
Column: mmc3.xlsx-Gene_Overlap_Across_Studies-Unnamed_167

Genes (18): CAVIN1 DSC3 FAM53C INCENP KAT7 MAP4K4 NAV3 PON3 POP5 PRPSAP1 RAD1 RHOA RMP64 RPP21 SF1 SMCHD1 TRAPPC10 WRAP53
Column: mmc3.xlsx-Gene_Overlap_Across_Studies-Unnamed_168

Genes (18): AHNAK ASXL2 COLEC12 EML2 EXOC1 GLYCTK GOLGB1 KAT5 LAGE3 OTUD5 PHLPP2 PM20D1 SLC17A5 SMARCC2 SNRPG SQOR TMED4 TMEM201
Column: mmc3.xlsx-Gene_Overlap_Across_Studies-Unnamed_169

Genes (17): ADGRG6 BCORL1 CYB5A DENND2B FBXW5 GRAMD1A LGALS1 PARD6B PRAG1 RNASEH2A RPL10 RPL17 SYNE1 TAP1 TCP11L1 TOE1 UBE2O
Column: mmc3.xlsx-Gene_Overlap_Across_Studies-Unnamed_170

Genes (18): ABRAXAS1 AEBP2 AKTIP CDK16 CEACAM5 CEMIP2 COL19A1 CUL5 DDX51 KIF21A NDUFAF3 PDK1 PTGES3 RBBP6 ROR2 TRRAP TSG101 WTIP
Column: mmc3.xlsx-Gene_Overlap_Across_Studies-Unnamed_171

Genes (18): AFF4 ATP13A1 BUD31 DGAT1 DHPS HNRNPUL2 LARS1 LITAF NIPSNAP2 NUP160 PPP1R11 RBM20 REEP3 SLK SPON2 USB1 WDR6 ZDHHC18
Column: mmc3.xlsx-Gene_Overlap_Across_Studies-Unnamed_172

Genes (18): AKIRIN2 ARL3 CDH2 DENND10 DKC1 EPM2A JMY MAP2K7 PLEKHG3 PPAT RAB11FIP2 REXO4 SAC3D1 SPNS1 TBPL2 UBLCP1 VAMP3 VTI1B
Column: mmc3.xlsx-Gene_Overlap_Across_Studies-Unnamed_173

Genes (18): CAMSAP2 CBX5 EVI5 HMGXB4 LSG1 MEAF6 MIGA2 MPST MYO1A NFIC P4HTM SCAF11 SLCO2A1 SRP72 THOP1 TMF1 TNRC6C VPS4B
Column: mmc3.xlsx-Gene_Overlap_Across_Studies-Unnamed_174

Genes (18): ABTB2 ARHGAP39 CEP72 CHST6 EEF1A1 ERP44 GBF1 GTF3C3 KRT8 MRPL32 MRPS18A NDUFA13 NTHL1 PHF6 PLS3 PXMP4 SGPP1 TJP1
Column: mmc3.xlsx-Gene_Overlap_Across_Studies-Unnamed_175

Genes (18): ABCC3 ALG13 BTBD8 CARMIL1 CDC40 CSDC2 EIF3H FAM111A HMGA2 MED14 MRPL32 NHLRC2 PAG1 RPS4Y1 SDK1 SP100 ZFAND5 ZNF446
Column: mmc3.xlsx-Gene_Overlap_Across_Studies-Unnamed_176

Genes (18): ASAH1 BCOR BOLA3 BRWD1 CDC42EP1 CISD1 CTSV ETFB MARK2 MCTS1 MYH9 NME1 NVL OR2T4 ROBO2 SLC35E1 SRSF2 ZNF691
Column: mmc3.xlsx-Gene_Overlap_Across_Studies-Unnamed_177

Genes (18): BRIP1 CLDN3 COA7 CORO1A DDA1 HSPA4L HTRA2 MICALL1 NAV1 NCOA1 NRDE2 POLR2B PTTG1 PYROXD2 SACK1G SPECC1 TLCD2 ZNF28
Column: mmc3.xlsx-Gene_Overlap_Across_Studies-Unnamed_178

Genes (18): CDC123 CMC2 FLCN GMNN HK2 MYO9B NUDT21 OSTF1 PTK2B RAD54L2 RAN RNASEH1 RNF135 SDHA SIRT6 UQCC6 VGLL4 ZNF43
Column: mmc3.xlsx-Gene_Overlap_Across_Studies-Unnamed_179

Genes (18): AIFM1 ATAD2B ATP6V1H CLK3 DCTN6 DEPDC5 GSTA1 HNRNPUL1 NUFIP2 RBBP8 SDR16C5 SKP2 SMC3 SNAP29 SPINDOC TAF6L TCF20 TMBIM1
Column: mmc3.xlsx-Gene_Overlap_Across_Studies-Unnamed_180

Genes (18): ARHGAP1 CCDC25 CDS2 CNPY2 DPP4 ELF4 EXO1 EXOSC5 MAP4K5 MYO18A MYO5C OGFOD2 PNISR PRR14L SI TCP1 TECR ZDHHC23
Column: mmc3.xlsx-Gene_Overlap_Across_Studies-Unnamed_181

Genes (18): BNIP2 CRIPT CS DMAC2 DMAP1 DTNB ELAVL1 LANCL2 LLGL1 MADD PGM2L1 PRICKLE1 RPS25 SH3GL2 ST6GAL1 TGS1 TMED1 YAF2
Column: mmc3.xlsx-Gene_Overlap_Across_Studies-Unnamed_182

Genes (18): ALDH1A1 ATP5MF ETV6 FNBP4 HPCAL1 ITGA3 KRI1 MRPS17 PID1 PLAUR PPP1R1B RNF31 SCML2 SLC33A2 STX12 UBE2E2 VPS50 ZNHIT3
Column: mmc3.xlsx-Gene_Overlap_Across_Studies-Unnamed_183

Genes (17): ACP2 CALR CBS CHLSN CSTB GGCX GJA9 ID2 MFF NCOA3 PDYN PRR14 PURA RETREG2 RUNX1 SH3D19 SMARCC2
Column: mmc3.xlsx-Gene_Overlap_Across_Studies-Unnamed_184

Genes (18): ATP13A3 CYS1 DEGS1 DLG1 EIF2S3 FRMD6 HSPA4 MAPK4 MED13 NAAA NPNT PPP1R18 PRNP SMN2 TLN2 TUBG1 UBA6 ZYX
Column: mmc3.xlsx-Gene_Overlap_Across_Studies-Unnamed_185

Genes (17): ADAM29 ARHGEF28 CDH1 CHMP2B CLK1 EAF2 HDHD2 LIN7C MAP3K8 NPEPPS PHETA1 PNMA2 PRP4K SACM1L SPRYD4 WBP11 ZSWIM8
Column: mmc3.xlsx-Gene_Overlap_Across_Studies-Unnamed_186

Genes (18): ADGRG2 GTPBP8 HMGN5 HNRNPH1 LARS2 LIMA1 LIPA MAP1LC3B MBD4 MYL6B NHERF2 NT5C3B PTPN14 SRP14 TCEAL4 TNFAIP1 UBFD1 ZNF260
Column: mmc3.xlsx-Gene_Overlap_Across_Studies-Unnamed_187

Genes (16): BAZ1A CCDC6 COL15A1 EXOSC7 HSDL1 INTS13 LRCH3 MACROH2A1 MLX NUAK2 POLR2F PPP2R1B RACGAP1 RNPS1 SLC25A3 ZSCAN29
Column: mmc3.xlsx-Gene_Overlap_Across_Studies-Unnamed_188

Genes (18): ARMC6 BOP1 CHD1L CHMP1B CRYAB DCBLD2 EARS2 GPRASP2 HIVEP1 HNRNPK INO80B KIAA1958 LMAN2L MYL3 RPAIN RPIA SLC39A14 TASOR2
Column: mmc3.xlsx-Gene_Overlap_Across_Studies-Unnamed_189

Genes (18): CAMSAP1 CCDC90B GUK1 IFT54 KRT10 LONRF3 MARCKSL1 NFIB NOL11 PHACTR1 PPP1R9B RGL2 RMDN3 RPLP0 SNX13 SPINK6 TRIML2 VDAC2
Column: mmc3.xlsx-Gene_Overlap_Across_Studies-Unnamed_190

Genes (17): ATRIP BCL7B BIVM-ERCC5 DPP7 ESYT1 HMGB3 MPDZ MTMR3 NMNAT1 PIH1D2 PPP1R3G PRPF40B QSER1 SQOR TXN2 ZFYVE19 ZNF337
Column: mmc3.xlsx-Gene_Overlap_Across_Studies-Unnamed_191

Genes (18): AKR1B10 ATP2B4 BCAS2 EVA1A GAS2L1 KCTD15 KSR1 LRPPRC LRRC8A MOCS2 PA2G4 PATL1 PM20D2 SCARB1 SIK1 SLC2A5 TPCN1 ZW10
Column: mmc3.xlsx-Gene_Overlap_Across_Studies-Unnamed_192

Genes (17): ALDH2 ARHGAP11A CLASP2 EEA1 FBXO28 GEMIN2 GPN3 GSTO1 ITGA1 MRPL19 NOL10 NUP153 RAB4B SORBS1 SPEG TOPORS ZNF544
Column: mmc3.xlsx-Gene_Overlap_Across_Studies-Unnamed_193

Genes (18): ANO10 CLCN5 DARS2 DAZAP1 FUS HEMK2 LFNG MARF1 MGA MPDU1 NAP1L4 PIKFYVE R3HDM1 RBM19 RCN1 RFFL SLC35F6 SYNPO2
Column: mmc3.xlsx-Gene_Overlap_Across_Studies-Unnamed_194

Genes (18): ATP8A1 CENPH CUL3 DMTN EIF3M GPS1 LDAF1 M6PR MMP15 NFATC2IP PLEKHM3 POLE4 RIMOC1 RRN3 RRP1B SAPCD2 SETMAR TFAP4
Column: mmc3.xlsx-Gene_Overlap_Across_Studies-Unnamed_195

Genes (17): ABRACL ATXN1L C5orf24 COPE DIABLO GTF3C2 HNRNPLL HNRNPM KIAA1143 MYC PICALM RHEB SDC1 SDCBP2 WDCP YIF1B ZNF350
Column: mmc3.xlsx-Gene_Overlap_Across_Studies-Unnamed_196

Genes (18): ATN1 DDR2 DYNC1H1 FLNC LRFN4 MRPS18B NDST4 OIP5 OSBPL11 PHACTR2 PRKCQ PSMD11 RPS21 SCAMP3 UBE2D3 UPF1 UXS1 ZNF512B
Column: mmc3.xlsx-Gene_Overlap_Across_Studies-Unnamed_197

Genes (18): AVEN BCL2L10 C2CD2 CDKN1A CSTF1 GTF2A2 HNRNPA3 INTS10 MARK3 MRPL30 NUDT16 PUM2 RAB5B RUBCN S100A2 SLC35A5 TRIQK TTC33
Column: mmc3.xlsx-Gene_Overlap_Across_Studies-Unnamed_198

Genes (18): BCL2L12 BRF1 CDK2 CYP2S1 GBP2 KATNA1 MAP3K2 PDXDC1 RBM34 SAMD4B SCLT1 SUN2 TCERG1 TMSB4X TMT1A UBE2S UNC13B ZDHHC8
Column: mmc3.xlsx-Gene_Overlap_Across_Studies-Unnamed_199

Genes (18): ADGRG1 CKM CNOT6 CREBBP EXOC3 FSAF1 HAPSTR1 HERC2 ITGA9 MZT2A PER2 PLEKHA5 RPL9 SEPHS1 SND1 TM7SF2 TTC38 ZNF787
Column: mmc3.xlsx-Gene_Overlap_Across_Studies-Unnamed_200

Genes (17): BAIAP2L2 CLIC3 CYFIP1 ENTPD4 FTO LAMTOR2 MEF2A MPZL1 PACS1 PHIP RCAN1 RGN SIPA1L2 SYTL4 TARBP2 UBE2M UNC93B1
Column: mmc3.xlsx-Gene_Overlap_Across_Studies-Unnamed_201

Genes (18): ABCF1 ARHGEF39 CCDC127 CCNE1 DDX5 EIF2B3 H1-4 HDAC7 HIVEP2 IL13RA1 LSM14B PARP10 PSEN2 RTRAF SLC25A10 SLC51B SLK USP5
Column: mmc3.xlsx-Gene_Overlap_Across_Studies-Unnamed_202

Genes (17): AARS1 ADGRL3 CARS2 CD63 CEP250 KIF2C KRT16 NACC1 NF1 PPIP5K1 ROCK2 RPL37A RSL1D1 SLC37A4 STOML2 TCIRG1 TICRR
Column: mmc3.xlsx-Gene_Overlap_Across_Studies-Unnamed_203

Genes (18): ATXN10 CLDN2 DDX17 EML1 HASPIN HNRNPAB KCTD9 LRRC42 MDC1 PPP2CB PSMG2 PTCD1 RCN2 SLC2A1 TBC1D22B TMEM115 TMEM131 TMEM208
Column: mmc3.xlsx-Gene_Overlap_Across_Studies-Unnamed_204

Genes (18): ADSS1 FAM117B FASTKD2 FKBP8 GOLM1 HABP4 HDGFL2 IMPA2 MECR PBX2 PCNX3 PSMB2 SLC38A10 TBC1D9B TIMP2 TMEM9 UBE2J1 UROD
Column: mmc3.xlsx-Gene_Overlap_Across_Studies-Unnamed_205

Genes (18): ARL5B BMI1 BMPR2 BRPF1 CSPP1 DONSON ECI1 EMD EPS8 HSPA1L HSPG2 ICE1 MISP3 PDCD11 PDK3 PSMG3 RPS18 SPCS2
Column: mmc3.xlsx-Gene_Overlap_Across_Studies-Unnamed_206

Genes (18): A1CF ARMCX4 BICDL2 CFAP298 COMMD6 FBXO4 H6PD HMGN1 ITSN2 LSM4 MYL12A OSBPL9 PNPLA2 PPP1R16A PSMD5 RGL3 TRIM27 WASHC2C
Column: mmc3.xlsx-Gene_Overlap_Across_Studies-Unnamed_207

Genes (18): ALG9 CABIN1 CAPRIN1 CDKN2C CHURC1 CPD EIF4EBP1 HDHD3 HEPH KRT78 LSP1 MAP2K2 NHP2 PCBD1 PMS2 RUFY2 YES1 ZFAND3
Column: mmc3.xlsx-Gene_Overlap_Across_Studies-Unnamed_208

Genes (18): CYP27A1 DCAF12 ENOSF1 ETF1 FBXO34 GEMIN6 IFT27 LUC7L2 MED6 NAPSA NSRP1 NT5C2 RAD18 RPP25L SAP30L TARS1 TBCB ZC3H13
Column: mmc3.xlsx-Gene_Overlap_Across_Studies-Unnamed_209

Genes (16): AKAP11 AMOTL2 BLOC1S2 C17orf75 COMMD3 GPN2 NAT10 PKMYT1 RHOB SLC46A1 SMARCA4 TJP2 USP8 VPS26C WASF1 ZNF557
Column: mmc3.xlsx-Gene_Overlap_Across_Studies-Unnamed_210

Genes (18): ARHGAP31 ATPAF1 CCR9 CDCP1 FNDC3A MRPL27 PALM PRPF8 PRRT3 PTDSS2 RBL1 SF3B5 SMARCA1 TENT5B TRPS1 UBE2E1 UGP2 USP13
Column: mmc3.xlsx-Gene_Overlap_Across_Studies-Unnamed_211

Genes (18): ARL3 DPM3 EPCAM FADD GSTM4 HMGCR ITGB4 LAMTOR3 LOX MCM2 NONO PPHLN1 PPP1R35 RLIM RUSC2 TNRC6A VWA8 WAPL
Column: mmc3.xlsx-Gene_Overlap_Across_Studies-Unnamed_212

Genes (18): ANAPC7 CDH2 CLIP4 COPZ1 DESI2 DYRK1A GIGYF1 HSPB8 KGD4 PHKA1 POLR3E PTPN2 TCEAL1 TMUB1 UBE2C UGGT2 WIPF1 ZMYM3
Column: mmc3.xlsx-Gene_Overlap_Across_Studies-Unnamed_213

Genes (17): ARK2N CD46 DAAM2 DSC2 EEF2K FBXO10 IAH1 JUNB LRRC59 LSM4 MPRIP NMU OLFML2A RRAGA SPTLC2 SUMF2 SYNPO
Column: mmc3.xlsx-Gene_Overlap_Across_Studies-Unnamed_214

Genes (17): ANKS3 BIRC6 CAT CHEK1 CNPY4 ENPP1 GORASP2 GRN HNRNPR LRRC15 PHF2 PRCP SETDB1 TAF2 TP53 YJU2 ZC3HAV1
Column: mmc3.xlsx-Gene_Overlap_Across_Studies-Unnamed_215

Genes (18): ACTR1A ARHGEF5 DNAJA2 EREG FZD2 GANAB MAEL MSL2 NCOR1 NOP53 RBBP8NL SACS SCYL3 SHROOM4 SPAG7 TNFRSF10A TRAPPC8 ZEB1
Column: mmc3.xlsx-Gene_Overlap_Across_Studies-Unnamed_216

Genes (18): CTSS DDX51 ELP2 FAM234B FUBP3 HIRA HNRNPA1 KIFAP3 KMT5B MTPAP NFATC2 NOL8 OTUD7B SMCR8 TAOK3 VAMP4 VGF ZC3HAV1L
Column: mmc3.xlsx-Gene_Overlap_Across_Studies-Unnamed_217

Genes (18): ACAA1 CDC25B CDC37 EDIL3 ERF ESS2 FRMD4B GSDMB HINT2 JCAD MED13L NIPSNAP3A PAK2 PDHX PIK3C3 RTL1 TERF2IP VWA2
Column: mmc3.xlsx-Gene_Overlap_Across_Studies-Unnamed_218

Genes (18): ATP1A1 CCDC137 CD44 CDYL EIF4ENIF1 GRHL2 H1-0 KIF4B MAP3K20 MITF SELENOK SLC39A4 SLC7A1 SMG9 SPOCK3 SPRED1 SRF UFD1
Column: mmc3.xlsx-Gene_Overlap_Across_Studies-Unnamed_219

Genes (18): AAMP CBX5 CEBPD DHX15 EFNB1 HCN2 MAOB NEK1 PGPEP1 RAB18 RECQL5 RFX7 SH3BP1 SLC7A7 TARS2 TMCC3 TRIM24 ZNF428
Column: mmc3.xlsx-Gene_Overlap_Across_Studies-Unnamed_220

Genes (18): AFAP1L1 CGNL1 CNPY3 DDX28 EBNA1BP2 GABARAPL2 GBF1 GMPS HDGFL3 HELB KMT2A LIN54 MAF1 PKP2 POLR2J SLC75A1 TIMM9 ZFAND1
Column: mmc3.xlsx-Gene_Overlap_Across_Studies-Unnamed_221

Genes (18): ABLIM3 AFDN ALPI C19orf33 CCDC124 CHST11 COA6 DOCK1 GPATCH2L MAPT METTL15 MTRES1 PRR12 RREB1 SKA3 SNAP23 TMEM120A TWF1
Column: mmc3.xlsx-Gene_Overlap_Across_Studies-Unnamed_222

Genes (18): ABL2 ACP2 CHKA CXADR ETV3 FBL KDM4C LPAR1 MALT1 MUC17 NOLC1 PGAM1 RIMS2 RIOK1 RPLP0 TIMM22 TIMMDC1 TPPP
Column: mmc3.xlsx-Gene_Overlap_Across_Studies-Unnamed_223

Genes (18): ABHD11 ACBD5 ALDH18A1 ANK2 CAPN5 CEP43 DHX37 DPY19L3 GRAMD2A IQCF5 JMJD1C MORC2 PRICKLE2 PRKD3 RPL18A RPTOR SP2 USP1
Column: mmc3.xlsx-Gene_Overlap_Across_Studies-Unnamed_224

Genes (18): DDX55 DPYSL3 IFT43 IRAK2 KDSR LUC7L3 NBAS PEDS1-UBE2V1 POLL QSOX1 RPS16 SCARF2 SCRIB SDC4 SSR1 TANC2 THY1 TMX2
Column: mmc3.xlsx-Gene_Overlap_Across_Studies-Unnamed_225

Genes (17): AKAP17A ANTXR1 APEX1 API5 AQR CHCHD5 DNAJC17 ECHDC1 FLNB MLF1 PEX13 PLEKHG4 PYGO2 SACK1H SDSL VPS13B VPS4B
Column: mmc3.xlsx-Gene_Overlap_Across_Studies-Unnamed_226

Genes (17): AAAS ALOX12 ATXN1 CD81 KRIT1 LRFN1 NIPA2 SH3BP5L TCF7 TFPT TIMM21 TMT1B TSEN34 UBE2N YIPF3 YLPM1 ZNHIT6
Column: mmc3.xlsx-Gene_Overlap_Across_Studies-Unnamed_227

Genes (18): CAMK2G CBARP CMTM7 CTDP1 CYP2S1 HSP90AB1 INO80 MTNAP1 NDUFAB1 NECTIN1 RAB21 RIPK2 SAMM50 SFSWAP SPAG4 STEAP3 THTPA UVRAG
Column: mmc3.xlsx-Gene_Overlap_Across_Studies-Unnamed_228

Genes (18): ACTR8 AHCTF1 ANKIB1 CCT8 CDK14 CEP41 DPF2 GK MAP1S POGK PPIAL4A PRG3 RABAC1 RIPOR1 TGOLN2 UGT2B7 ZNF284 ZNF687
Column: mmc3.xlsx-Gene_Overlap_Across_Studies-Unnamed_229

Genes (18): ALDH7A1 CEP104 CTCF CXXC1 DENND4A ENDOD1 FRMD8 INPP5B NUP35 PFDN5 PLXDC2 QTRT2 SLC12A6 SP9 SPECC1 TP53BP1 TTC19 ZNF444
Column: mmc3.xlsx-Gene_Overlap_Across_Studies-Unnamed_230

Genes (18): ARHGAP42 ARRB1 LIN9 MAK16 MAST2 MIDEAS MYG1 NDUFAF2 NUDT12 ORC6 PPP1R9B PTRH2 STK11IP SUV39H2 TMA16 USP16 VIRMA ZFP30
Column: mmc3.xlsx-Gene_Overlap_Across_Studies-Unnamed_231

Genes (18): C2CD5 CHRAC1 CSTF2 ERCC2 FA2H FNDC3B FRMD4A GEM H2AC12 HEATR3 HNRNPU JOSD1 KLRG2 NAV3 PTPRH SMAP2 SPAG9 TMEM33
Column: mmc3.xlsx-Gene_Overlap_Across_Studies-Unnamed_232

Genes (18): AKT2 C2CD3 CCDC43 ECT2 EHMT1 FBP2 FOXP4 NPM3 PLEKHH2 PRAF2 RSU1 SNIP1 TRAPPC10 TRIP10 UQCC3 VASP ZFP36L1 ZNRF1
Column: mmc3.xlsx-Gene_Overlap_Across_Studies-Unnamed_233

Genes (18): CAAP1 CEP170 CLCN7 CYTH3 EMC8 GLCCI1 HSPA12A KAT5 MARCHF5 NBN NME1 NOP53 NXNL1 PRKCG PRR35 RAB40C SLC7A6OS SLC9A1
Column: mmc3.xlsx-Gene_Overlap_Across_Studies-Unnamed_234

Genes (18): BCORL1 CDK5RAP2 COBL CRIP2 CWC22 EDEM3 GLO1 GPATCH2 KLHDC4 MIS18BP1 NDUFAF1 NME2 P3H1 PRKCA RUNX1T1 SECISBP2L SPEN TFIP11
Column: mmc3.xlsx-Gene_Overlap_Across_Studies-Unnamed_235

Genes (18): AMFR ARID1B DENND4C GPKOW ITPRID2 MTX1 MVD NDE1 NDUFA1 NFATC1 PPP1R14A PRDM2 PYCR3 SLC39A10 STAR SUSD2 UTP18 ZBTB43
Column: mmc3.xlsx-Gene_Overlap_Across_Studies-Unnamed_236

Genes (18): AEBP2 CCDC127 CCT8L2 CDK5 HSD17B12 MED7 MINDY3 MTA1 NT5C3B OTUD5 RAB3IP RERE RPL18 SEPTIN8 SHTN1 SOCS6 UAP1L1 YEATS2
Column: mmc3.xlsx-Gene_Overlap_Across_Studies-Unnamed_237

Genes (17): ABCC5 DNAJA2 ERRFI1 HIBCH LRRC1 MANBA MEP1A PHLPP2 PPM1B PPP1R11 PPP1R3F PRMT3 TFDP1 TRAPPC11 XPC ZNF207 ZNF664
Column: mmc3.xlsx-Gene_Overlap_Across_Studies-Unnamed_238

Genes (17): ACSL1 AGK ATP5MK BAG2 CCNL2 FAM107B GTF3C5 IQSEC1 JPH1 LYRM1 MRPL43 OTC RAB4A SF3B2 SLC9D1 SMTNL2 TRIM5
Column: mmc3.xlsx-Gene_Overlap_Across_Studies-Unnamed_239

Genes (17): ANKRD13D CEBPB COLGALT1 CORO1B EEF1A1 FDX1 FHIP1B KLC2 MAPKAP1 MFAP1 NCBP3 PCSK9 PLIN4 RASSF10 SPC24 SPNS2 ZBTB21
Column: mmc3.xlsx-Gene_Overlap_Across_Studies-Unnamed_240

Genes (17): ACOT11 ARL6IP1 COQ10B FERMT1 FERRY3 MAP2K7 MVB12B PABIR1 PGLS SEPTIN6 SLC39A7 SPP1 SUV39H1 TRAPPC2L TTC7A TUFM UBAP1
Column: mmc3.xlsx-Gene_Overlap_Across_Studies-Unnamed_241

Genes (17): AGO1 C17orf75 CGN CLDN12 CNKSR3 CPS1 EIF4B GNL1 GRIP1 ISCU KHK KIF23 SEC23IP SMG6 SMIM13 STT3B UBE2D4
Column: mmc3.xlsx-Gene_Overlap_Across_Studies-Unnamed_242

Genes (17): AHCYL2 APOA2 IRF2BP1 IRF3 MGMT NCOA2 NEK6 OXA1L SPCS2 STK10 STXBP5 TOM1 TYMP UAP1 VDAC1 VPS35 ZSCAN25
Column: mmc3.xlsx-Gene_Overlap_Across_Studies-Unnamed_243

Genes (16): ADAMTS5 ATG9A ATP5ME CDK16 DENND2B DIS3 ELMOD2 FAM135A INSL4 NDUFB8 NPM1 ORC5 TAGLN TASOR2 TASP1 THAP11
Column: mmc3.xlsx-Gene_Overlap_Across_Studies-Unnamed_244

Genes (16): ARHGEF6 ENTR1 GGH HMGXB4 KIF20A KRT18 NEO1 PIP4K2B PIP5K1C POLR2G PRMT1 PSMD2 SLC4A7 SRGAP1 ZHX3 ZNF148
Column: mmc3.xlsx-Gene_Overlap_Across_Studies-Unnamed_245

Genes (16): ADSS2 CABIN1 CEBPZOS CEP170B DHX16 ECE1 ELF3 ENPP3 IFNGR1 MGST2 MON2 MRPL10 RASSF1 RPA1 TRIM25 ZSCAN4
Column: mmc3.xlsx-Gene_Overlap_Across_Studies-Unnamed_246

Genes (16): AKT1 FBH1 MDM4 MTAP NOM1 POLR2B POLR3F RPL31 SCPEP1 SQOR SYNE2 TONSL TUSC2 UBE2B VPS11 WDR59
Column: mmc3.xlsx-Gene_Overlap_Across_Studies-Unnamed_247

Genes (16): CCDC59 COX6A1 EIF4A3 F7 KDM2A PAPOLG PIN4 PSMC5 RRP9 SEMA6A TSSC4 TTLL12 WRAP53 WTIP ZMPSTE24 ZNF670
Column: mmc3.xlsx-Gene_Overlap_Across_Studies-Unnamed_248

Genes (16): ACADS ARFGEF1 CDCA7 CLMP CYSTM1 FLCN ITGB5 MEF2D PACSIN2 PWP1 RAP1GAP TMEM11 TOP2B TTC39C USP20 WDR11
Column: mmc3.xlsx-Gene_Overlap_Across_Studies-Unnamed_249

Genes (16): BAG5 CLK1 DKK4 DTWD2 FNBP1 GEMIN7 MRPL12 MRPS23 NAV1 NIT2 POLI PRR14L RAB5C RGS10 SON ZFAND6
Column: mmc3.xlsx-Gene_Overlap_Across_Studies-Unnamed_250

Genes (16): CDKL5 CDYL2 CSNK1G1 CYB5R3 DCAF1 DNPH1 DTNB HACE1 LNPEP NDUFB6 PCYT2 RAB11FIP2 SNRPC SSBP2 SYS1 VMP1
Column: mmc3.xlsx-Gene_Overlap_Across_Studies-Unnamed_251

Genes (16): ADAP1 APLP2 BOLA1 C5orf15 CEP68 CWF19L1 HSF1 INPP5K MAGED1 MAT2B MYO1C NCAPH2 ORAI2 PSMA5 SCML1 ZC3HC1
Column: mmc3.xlsx-Gene_Overlap_Across_Studies-Unnamed_252

Genes (16): DCXR ECPAS ETV6 FLYWCH2 GOLGA4 IFITM3 KLC1 NHS NLE1 RNASE6 RPS26 SAMD4A SCFD2 SRSF1 TNFRSF10A URI1
Column: mmc3.xlsx-Gene_Overlap_Across_Studies-Unnamed_253

Genes (16): ACAP2 BLM COMMD8 CYBRD1 H3-3A KIFC3 MICAL3 MLPH NCBP2AS2 PDE1C PIAS3 POLDIP3 TBC1D5 TFB2M THYN1 ZCCHC3
Column: mmc3.xlsx-Gene_Overlap_Across_Studies-Unnamed_254

Genes (16): BCL7C DHRSX MAN1B1 OXSR1 RAPGEF1 RRP7A SAFB SEPTIN9 SMTN SOBP SUMO3 TALDO1 TMEM254 UQCC5 WDR45B ZRSR2
Column: mmc3.xlsx-Gene_Overlap_Across_Studies-Unnamed_255

Genes (16): ATP5F1B CLCN3 EHMT2 EPB41L1 ERLIN1 ETF1 FN3K MTERF4 PRDX6 RALYL SIN3A SRGAP2B SRGAP2C TAF5 TNRC6C TRAPPC4
Column: mmc3.xlsx-Gene_Overlap_Across_Studies-Unnamed_256

Genes (16): APC ARHGAP1 CAPZA1 EEPD1 EIF5 GABPA GTF3C6 HIP1R HOMER3 INTS5 NR3C1 NSD1 PAAF1 PAK1 RPS6KA3 YIPF1
Column: mmc3.xlsx-Gene_Overlap_Across_Studies-Unnamed_257

Genes (16): ANK1 AP3M1 CHD9 CKAP5 HERPUD2 IRF2BP2 KTN1 LY75 MAGOHB MYH14 NBEAL1 NUDT9 RPS27L VPS37B ZNF217 ZSWIM8
Column: mmc3.xlsx-Gene_Overlap_Across_Studies-Unnamed_258

Genes (16): ARFGAP2 CACNB3 COX7B CYBA ELMO3 KAT6A KIAA1671 LMCD1 PKLR PRR5 RIPOR3 SURF1 TGS1 TNIK TNS1 UBTD2
Column: mmc3.xlsx-Gene_Overlap_Across_Studies-Unnamed_259

Genes (16): ANKS1A ARID2 ATR CDC42EP2 ELL2 ELOVL1 NDUFA6 NIN NT5C2 PCBP2 PPP6R3 RFK SLU7 SNRNP27 SNX27 WDR20
Column: mmc3.xlsx-Gene_Overlap_Across_Studies-Unnamed_260

Genes (16): ARHGAP6 CWC15 DDRGK1 FADD FUS FUT8 MDH1 N4BP1 NR2C2 SAV1 SH2D3A SLC35D2 SRSF3 TUBGCP4 TUFT1 ZFTA
Column: mmc3.xlsx-Gene_Overlap_Across_Studies-Unnamed_261

Genes (16): ATL1 BRD2 CEP131 CHD4 GOT1 HEATR3 IQGAP2 LTV1 NOTCH2 PSMC1 RGS12 SCML2 SEC11C TM9SF1 TNS2 VASH2
Column: mmc3.xlsx-Gene_Overlap_Across_Studies-Unnamed_262

Genes (16): ANKS4B ASL CASC3 CD58 CHERP FAM53A FH H1-2 MSL3 MYH10 PURB SLBP SLC35H1 TMEM59 TP53I11 WIPI2
Column: mmc3.xlsx-Gene_Overlap_Across_Studies-Unnamed_263

Genes (16): ABL1 EPHA5 IGFL2 LAMA5 LMAN1 MVB12A MYPOP NOP58 RAB3A RGL2 SIL1 SLC4A10 SNX7 STX4 WASF2 WWC3
Column: mmc3.xlsx-Gene_Overlap_Across_Studies-Unnamed_264

Genes (16): ADNP ARHGAP27 BABAM1 DGKQ DTYMK DUSP6 F3 GDI2 ING1 INPP5E LRRTM2 MTMR3 PIK3CB RBBP7 RPLP2 UQCRQ
Column: mmc3.xlsx-Gene_Overlap_Across_Studies-Unnamed_265

Genes (16): BSDC1 CEP85 COMMD4 DCBLD1 DLG1 DTL EPS15L1 MRC2 NARF OSBPL10 POLDIP3 PRKACB SLC35F2 SNTB1 SYAP1 ZFHX3
Column: mmc3.xlsx-Gene_Overlap_Across_Studies-Unnamed_266

Genes (16): AMBRA1 BRI3 BTAF1 CTH KHSRP MCM4 MRPL45 PGAP3 PGK1 PLEKHA2 PMS1 ST3GAL5 SUPT4H1 TBC1D14 TBC1D22A ZBTB7A
Column: mmc3.xlsx-Gene_Overlap_Across_Studies-Unnamed_267

Genes (16): AP1M1 ATP5MG BCKDK DEPDC1B DNAH5 EEF2 IREB2 MAP3K4 MED27 NDC1 PERP RAF1 RBM22 STK17A TCF25 UBE2E2
Column: mmc3.xlsx-Gene_Overlap_Across_Studies-Unnamed_268

Genes (16): CEACAM1 DRAM2 EIF2S1 FAM13A ITPR3 MAP3K11 NCOA3 NSUN4 PCBP3 PHRF1 PSMC3 RNF121 RPS6KC1 SDAD1 SLCO4A1 STX4
Column: mmc3.xlsx-Gene_Overlap_Across_Studies-Unnamed_269

Genes (15): ACTR6 APEH DPP8 HDLBP ING5 LEMD2 MEST MYCBP MYO10 NADSYN1 NOP56 NPDC1 PIGK RUVBL2 UBAC1
Column: mmc3.xlsx-Gene_Overlap_Across_Studies-Unnamed_270

Genes (16): ANKRD11 ANTKMT ATP5PB CASP10 FHL3 MARVELD2 MLLT1 NR2F2 PTPN1 SNX17 SPINDOC STK25 TRIM11 TSC2 XRCC6 YIPF4
Column: mmc3.xlsx-Gene_Overlap_Across_Studies-Unnamed_271

Genes (16): ARHGEF40 CASC3 COXFA4 CRADD DYNC2I2 HMBOX1 MECR PROS1 RAB8A RALGAPA2 RANBP3 SCO1 SEPTIN2 SSB TMEM38B TSLIG3C
Column: mmc3.xlsx-Gene_Overlap_Across_Studies-Unnamed_272

Genes (16): AFG3L2 BLTP3A BYSL CELF1 DDX21 DESI1 DUSP6 H2BC14 HSD17B14 IMPDH2 KIF4A MRGBP NDRG2 SRSF4 TIA1 ZNF395
Column: mmc3.xlsx-Gene_Overlap_Across_Studies-Unnamed_273

Genes (16): ALDH1B1 AP5B1 ATG7 CCK CPTP CSDC2 FMNL2 GRPEL2 HMGCL IL1A MFAP2 NDRG1 RECQL TPM4 U2SURP UQCRC1
Column: mmc3.xlsx-Gene_Overlap_Across_Studies-Unnamed_274

Genes (15): AFG2A ATP6AP1 DUS1L FXR2 GNAS GRB10 HSPG2 IFT81 NDUFS3 PDE8A RNASET2 SCLY SERINC3 SMG8 TOPORS
Column: mmc3.xlsx-Gene_Overlap_Across_Studies-Unnamed_275

Genes (16): ACO2 ALPL BNIP3L BRIP1 ELOC ELP1 HILPDA KLHL22 NAALAD2 PPA1 PPIA RASA3 RPS4X SAMHD1 SENP3 ZNF84
Column: mmc3.xlsx-Gene_Overlap_Across_Studies-Unnamed_276

Genes (16): ALDH4A1 BIVM CAMSAP1 CLPTM1L H1-3 ITGB5 MCM9 MTREX NRDC ORMDL2 PHF5A SEPTIN6 SF3B1 SNX25 TTC28 USP6
Column: mmc3.xlsx-Gene_Overlap_Across_Studies-Unnamed_277

Genes (16): ASAP1 CDA DENND2D HECTD4 LBH NELFCD R3HCC1 RABGAP1L RANGAP1 SEPTIN7 SETD2 SRPK2 SSU72 THSD1 TNS3 USP32
Column: mmc3.xlsx-Gene_Overlap_Across_Studies-Unnamed_278

Genes (16): AASS ATP5PD AURKAIP1 FILIP1L KIF13B MAP3K1 MREG MYC PHF11 PLBD1 RNF40 STAT2 SYNE4 TCOF1 TPBG UBE2D1
Column: mmc3.xlsx-Gene_Overlap_Across_Studies-Unnamed_279

Genes (16): CCDC88C ERBIN EXOC4 HDHD3 IL6ST NACA2 NSMCE2 PI4K2A PIAS1 PTPN21 RAB6B RPF2 SMG7 TRAPPC14 U2AF1 ZFP91
Column: mmc3.xlsx-Gene_Overlap_Across_Studies-Unnamed_280

Genes (16): ATN1 BRI3BP CEACAM6 CPNE1 FMNL3 KLC4 KLHL36 MINK1 NDUFS8 NGDN NUP160 RASL11A RPP25L TNFRSF10B TSPAN15 VAV2
Column: mmc3.xlsx-Gene_Overlap_Across_Studies-Unnamed_281

Genes (16): ATAD5 ATP23 CTSO DHRS7B ERC1 KIF15 MMS19 OGFR PEX26 PHF12 RHOB RIOX1 SPATA13 SYNRG WWC1 XRCC4
Column: mmc3.xlsx-Gene_Overlap_Across_Studies-Unnamed_282

Genes (16): ADPGK AJUBA CLSTN1 CLTC FANCD2 H2AC21 H2BC26 HEATR6 PACRGL PARD3B PLEKHO1 REPIN1 SVIL TOMM20 WFDC2 WIPI1
Column: mmc3.xlsx-Gene_Overlap_Across_Studies-Unnamed_283

Genes (16): AIP ALPK2 CCDC149 COPS5 DOCK5 EXOSC1 FRA10AC1 H2BC21 KIAA1191 RAPH1 SFXN2 SMAD3 TM4SF1 TUBB2B UGCG ZNF318
Column: mmc3.xlsx-Gene_Overlap_Across_Studies-Unnamed_284

Genes (16): ANP32D CRELD2 CSTF3 DCAF5 FBXO28 FSAF1 H2AC20 PPT1 RASEF RDH10 RRP12 S100A13 SNRK SPTLC3 UBR5 ZCCHC2
Column: mmc3.xlsx-Gene_Overlap_Across_Studies-Unnamed_285

Genes (16): ABI1 B4GALT4 CBLB GGACT GOLM2 MLF2 NSA2 PSD3 RPS6KB1 SHANK2 SHMT1 SREK1IP1 TMPRSS4 USP39 USP9Y WASHC3
Column: mmc3.xlsx-Gene_Overlap_Across_Studies-Unnamed_286

Genes (16): BCAS3 C2orf72 CKS1B EMC2 FKBP7 GBE1 GCHFR H2AC21 HDAC5 IMMT MANF MFSD6 PFKM SLTM SYTL4 ZBTB34
Column: mmc3.xlsx-Gene_Overlap_Across_Studies-Unnamed_287

Genes (16): APBB2 CCNK DDX39A FTH1 H3C15 HIKESHI MCM6 MRPS22 PRKD1 RAPGEF2 RASAL2 RDX SLC23A1 TACC2 TFCP2 TMEM59
Column: mmc3.xlsx-Gene_Overlap_Across_Studies-Unnamed_288

Genes (16): ALKBH2 ANXA2 AP1G1 CNOT12 COMMD5 DMWD DNLZ DROSHA LRP2 NPRL3 PARG PRKACA PRSS57 SORBS3 TCF3 ZNF506
Column: mmc3.xlsx-Gene_Overlap_Across_Studies-Unnamed_289

Genes (15): DCAF15 DDX18 EPHB3 FBXO7 GCC2 GNPNAT1 KIF1B LAYN MPHOSPH6 NHEJ1 PNPLA2 RALBP1 SPIRE1 TMEM165 TOR1AIP1
Column: mmc3.xlsx-Gene_Overlap_Across_Studies-Unnamed_290

Genes (16): CDC6 CUX1 DMTN DOCK9 GNA13 INPPL1 KDM4B MMS22L NCAPD2 NEDD8 RNF135 SMC4 SORL1 SSRP1 ZNF185 ZNF710
Column: mmc3.xlsx-Gene_Overlap_Across_Studies-Unnamed_291

Genes (16): CEP152 FANCA GPC1 GPRC5C LIN54 MIB1 MRPL41 MT-ND1 OSBPL5 PROCR PSMD4 PUS3 SDC2 SRSF7 TUBB4B TUBGCP5
Column: mmc3.xlsx-Gene_Overlap_Across_Studies-Unnamed_292

Genes (16): ATG2B FOXJ3 IGSF10 KIFBP MGAT1 MKS1 PLD2 PPP3CA PTBP3 RNF216 RPL23A SLC20A1 SPICE1 SPIRE2 TIMM10 TMEM123
Column: mmc3.xlsx-Gene_Overlap_Across_Studies-Unnamed_293

Genes (16): ANKRD26 CA8 CERS5 H2BC14 MAP3K2 NDUFA10 NDUFS7 NMD3 OTULINL PPID SPC25 TEPSIN TMEM184B UVRAG ZFAND3 ZNF316
Column: mmc3.xlsx-Gene_Overlap_Across_Studies-Unnamed_294

Genes (15): ADSL ANAPC1 BLMH CCZ1 CTBP2 DNAJC30 MTDH NDUFS3 NUDT4 PPP1CB PRUNE2 RPL7A SHROOM3 ZFC3H1 ZNF431
Column: mmc3.xlsx-Gene_Overlap_Across_Studies-Unnamed_295

Genes (16): ADGRL2 AKR1C1 ATL3 BUB1 CEBPB CLTA EOGT FHIP1B IGF2R RACGAP1 RIPOR1 SDHD SETX TP53BP2 ZFYVE27 ZNF655
Column: mmc3.xlsx-Gene_Overlap_Across_Studies-Unnamed_296

Genes (16): AMOTL2 CDC20 CLPTM1 CPOX DCAF5 HMGB2 LIN7A MGMT MIMS1 MZT2B PAN3 RAB19 SCG3 SLC35B2 SPINDOC ZBTB12
Column: mmc3.xlsx-Gene_Overlap_Across_Studies-Unnamed_297

Genes (16): CTNND1 CTSA DCAF6 ELOA MTMR6 NELFCD NPR3 PHF8 PI4KB RFC1 RPL10 SRGAP1 TRIQK TUT7 ZC2HC1A ZDHHC23
Column: mmc3.xlsx-Gene_Overlap_Across_Studies-Unnamed_298

Genes (15): ARNT BST1 DCTPP1 DCUN1D5 NAXE PHKA1 PLEKHA7 POGK SCARB1 SH2D5 SLC19A3 SSH2 SYNM UFD1 ZNF609
Column: mmc3.xlsx-Gene_Overlap_Across_Studies-Unnamed_299

Genes (16): ANAPC2 CACNA2D1 DAAM2 GSE1 HUWE1 IQGAP1 LLGL2 MBD1 MIIP MYO19 NACA NIT2 PPP1R14C PVR RPS7 UBN2
Column: mmc3.xlsx-Gene_Overlap_Across_Studies-Unnamed_300

Genes (16): B3GALT6 CDK9 DCP1B DTX2 DYNLT3 EML4 FAT3 FCHO2 HSPA13 IBTK IGFBP7 ILKAP PIK3CD PLCB3 TICRR URI1
Column: mmc3.xlsx-Gene_Overlap_Across_Studies-Unnamed_301

Genes (16): CAPN2 CD2AP CDR2 CSTB GGPS1 H2AC18 HDHD5 KAT7 MLLT11 MT-ND5 SLC25A16 TM9SF3 WDR7 WWTR1 ZFR ZNF17
Column: mmc3.xlsx-Gene_Overlap_Across_Studies-Unnamed_302

Genes (16): ACACA CCNB1 CISD1 COX19 DDX50 EIF4A3 KALRN LCE3E LIMK1 LMNB2 OCIAD1 PAFAH1B2 PHC3 PRICKLE1 TCF20 TMEM167A
Column: mmc3.xlsx-Gene_Overlap_Across_Studies-Unnamed_303

Genes (15): AARS1 AUTS2 CD2BP2 EZH2 ICE1 LCE3D POLR2A RAPGEFL1 RNF167 SBF1 SNX15 STK25 TLE3 WDR55 ZCCHC7
Column: mmc3.xlsx-Gene_Overlap_Across_Studies-Unnamed_304

Genes (16): ANKRD50 ARHGEF7 DESI1 EIF2A EZR GGT7 GSTO1 NOX1 OSBP OXNAD1 PID1 RPSA SLC18A3 TACC1 TCIRG1 ZFP62
Column: mmc3.xlsx-Gene_Overlap_Across_Studies-Unnamed_305

Genes (16): AIMP1 AKAP8 ATP11A BET1 C2CD4C FGD6 FIG4 ID2 MICALL2 NUP85 PTK7 SLC38A7 STXBP3 TRIM71 UBXN2B USP32
Column: mmc3.xlsx-Gene_Overlap_Across_Studies-Unnamed_306

Genes (15): AKR1C2 APTX CLDN24 FRMD4B GGT1 GORASP1 KIDINS220 KIF18B MICA PRKACG PTBP1 RBM26 SIRT2 TFG ZFP91
Column: mmc3.xlsx-Gene_Overlap_Across_Studies-Unnamed_307

Genes (16): ADCY6 ARL6IP5 CCT5 CDK17 CHD8 COMMD9 GSK3B MTCL1 PATL1 PHETA1 POTEE RBM25 SRF STX5 TRAM2 TRIOBP
Column: mmc3.xlsx-Gene_Overlap_Across_Studies-Unnamed_308

Genes (16): ACOT2 ANKRD54 COG4 EIF3B FBXO45 H2BC11 LARP1B MCM3 MOCOS MRPL16 MTMR1 NUAK2 PLLP PRPF4 RRBP1 SRP72
Column: mmc3.xlsx-Gene_Overlap_Across_Studies-Unnamed_309

Genes (16): AATF AGFG1 BCAP29 DIPK1A DOLPP1 EEF2K H1-3 LIPE LSM2 PCLO PRKCD TMEM161A TRMT1 TSPYL1 USP14 WAC
Column: mmc3.xlsx-Gene_Overlap_Across_Studies-Unnamed_310

Genes (16): ABCG4 BRD4 CCZ1B CYS1 DOT1L ELFN2 GPA33 KIDINS220 KLC3 LCLAT1 MATR3 NELFB PLD1 SLC7A6 SMIM13 ZNF320
Column: mmc3.xlsx-Gene_Overlap_Across_Studies-Unnamed_311

Genes (16): AKAP11 ARHGEF5 CCDC61 DMAC2L DNAJB12 EIF4E ESF1 HSPA9 IARS1 MVP PTCD1 SMAGP TCF3 TEX10 TLE5 ZBTB9
Column: mmc3.xlsx-Gene_Overlap_Across_Studies-Unnamed_312

Genes (15): ALDH18A1 CLIC1 DPH1 KIF14 MYBBP1A OXR1 PHYHIPL RAB2A RAP2B RBL1 SEMA3A SERPINH1 SGK2 SH3BP1 WWC2
Column: mmc3.xlsx-Gene_Overlap_Across_Studies-Unnamed_313

Genes (14): ANXA8L1 ATP5F1C EAF2 IP6K1 MCM7 PKP2 PLEKHA3 PPIL1 PRKD2 RFX7 SCOC TPR TUBA1C ZFP64
Column: mmc3.xlsx-Gene_Overlap_Across_Studies-Unnamed_314

Genes (14): ACSS2 ADD2 EIF2AK4 HACL2 MERTK NBAS NEK4 NOPCHAP1 PCDH7 PHF3 POLD3 PPP1R35 TELO2 UQCC2
Column: mmc3.xlsx-Gene_Overlap_Across_Studies-Unnamed_315

Genes (15): ACAT2 ALDOA CGNL1 CYTH2 DNAJC17 FITM2 IRX2 MSH6 PARP4 RETREG2 RPS2 SAGE1 SERPINF2 TGOLN2 TNFAIP1
Column: mmc3.xlsx-Gene_Overlap_Across_Studies-Unnamed_316

Genes (15): DNM1L F10 GPATCH2L GTPBP10 NOMO3 PCID2 PDLIM1 PHLDA2 RBM10 RO60 SACS SLC25A23 SPHK2 SPIN1 USP22
Column: mmc3.xlsx-Gene_Overlap_Across_Studies-Unnamed_317

Genes (14): AIDA AKAP10 ARID5B MAOA MLEC PLEKHG3 PPP2R1A PPP4C PRMT2IP RALGPS2 RPRD2 SFTPD STARD3NL ZNF276
Column: mmc3.xlsx-Gene_Overlap_Across_Studies-Unnamed_318

Genes (15): ARHGEF10L C14orf119 CCNL1 COL15A1 ELOC HELLS INA KHDC4 LRWD1 MSL1 MTMR12 NDE1 PRKAG1 SPTBN1 TIMMDC1
Column: mmc3.xlsx-Gene_Overlap_Across_Studies-Unnamed_319

Genes (15): BACC1 BOLA2 CASP4 CLIP2 CTBS GTPBP4 GTSE1 HIVEP1 NPLOC4 PPFIA3 SLC25A11 TIMM50 TMPRSS2 TONSL TVP23B
Column: mmc3.xlsx-Gene_Overlap_Across_Studies-Unnamed_320

Paper: PMC7674017 (part 3 of 6)
